Paper: PMC4263080
Gene lists read by software from the paper's tables and supplementary files (Rummagene). Names were converted to human gene symbols, whatever the organism studied; row order is not kept.

Column: Table1.docx-0-Abbreviation
Caption: Billerica, MA. Cytokines that were analyzed included: VEGF, EGF, Eotaxin, G-CSF, GM-CSF, IFN-α2, IFN-γ, IL-**1**  Click here for additional data file
Genes (9): IL4, IL6, IL15, IL7, CCL2, CSF3, VEGFA, IL13, EGF
